Source: Rummagene, which extracts columns of genes from supplementary tables. Genes are given as human symbols even where the study used another organism, and not in the table's order.

Genes (191): ABCA1, ACKR3, ACTN1, ADAM12, ADAM19, ADAMTS6, AKT3, ALOX5AP, AMIGO2, ANGPTL4, ANKLE2, AP1S2, APBB2, ARFGAP1, ARHGEF40, BHLHE40, BMAL1, BMP1, BMP2, BMPR2, BPGM, C3orf52, CALD1, CCN2, CD59, CDH1, CDH2, CDK14, CHRNA9, CHST11, COL1A1, COL3A1, COL4A1, COL4A2, COL5A1, COL5A2, COL6A3, COL7A1, CRLF1, CYTH1, DAAM1, DACT1, DHRS2, DIXDC1, DLC1, DOCK4, DSE, DUSP10, ELK3, EML1, EPHB2, ETS2, FAM114A1, FBN1, FERMT2, FHOD3, FN1, FOXD1, FSTL3, GADD45B, GAL, GALNT10, GASK1B, GFPT2, GLIPR1, GNG11, GRB10, GREM1, HMGA2, HMOX1, HRH1, HS3ST3A1, HS3ST3B1, HSF2BP, HTRA1, IGFBP5, IGFBP7, IL11, INHBA, INPP4B, ITGA5, ITGB3, JAG1, JARID2, JUN, JUNB, KCNJ15, KCNMA1, KDELR3, KLF7, LAMC2, LARP6, LBH, LMCD1, LOX, LUM, MAF, MAGED2, MAP1LC3B, MATN3, MBOAT2, MFAP2, MICAL2, MMP1, MMP10, MMP2, MMP9, MN1, MRC2, MYL9, MYO10, NCF2, NEDD9, NKX3-1, NREP, NRIP3, NT5E, NUAK1, PALLD, PDGFA, PDGFC, PDLIM7, PEA15, PID1, PIK3CD, PLAUR, PLEK2, PMEPA1, PODXL, POSTN, PRR5L, PSMD2, PTHLH, PTPN21, PTPRK, PXDC1, RALA, RFTN1, RGS4, RUNX2, SACS, SCG2, SCG5, SEMA3C, SERPINE1, SERPINE2, SIK1, SKIL, SLC22A4, SLC26A2, SLCO2A1, SLN, SMAD7, SMURF2, SNAI2, SPARC, SPDL1, SPHK1, SPOCK1, SRPX, SRRD, STC1, TAGLN, TAGLN2, TBX3, TCF4, TFPI2, TGFB1, TGFB1I1, TGM2, THBS1, TIMP2, TMCC1, TNFAIP6, TNS1, TP53I3, TPM1, TPM4, TPST1, TPST2, TUBA1A, TUBA4A, TUFT1, VCAN, VEGFC, VGLL3, VIM, WNT5A, WNT5B, XYLT1, ZNF365
Column: 13048_2024_1377_MOESM10_ESM.xlsx-Sheet1-EMT_markers

Genes (274): ABI3BP, ACAN, ADIPOQ, AEBP1, AGRN, AMBN, AMELX, AMELY, ANOS1, ASPN, BCAN, BGLAP, BGN, BMPER, BSPH1, CCN1, CCN2, CCN3, CCN4, CCN5, CCN6, CDCP2, CHAD, CHADL, CILP, CILP2, COCH, COL10A1, COL11A1, COL11A2, COL12A1, COL13A1, COL14A1, COL15A1, COL16A1, COL17A1, COL18A1, COL19A1, COL1A1, COL1A2, COL20A1, COL21A1, COL22A1, COL23A1, COL24A1, COL25A1, COL26A1, COL27A1, COL28A1, COL2A1, COL3A1, COL4A1, COL4A2, COL4A3, COL4A4, COL4A5, COL4A6, COL5A1, COL5A2, COL5A3, COL6A1, COL6A2, COL6A3, COL6A5, COL6A6, COL7A1, COL8A1, COL8A2, COL9A1, COL9A2, COL9A3, COLQ, COMP, CRELD1, CRELD2, CRIM1, CRISPLD1, CRISPLD2, CTHRC1, DCN, DMBT1, DMP1, DPT, DSPP, ECM1, ECM2, EDIL3, EFEMP1, EFEMP2, EGFLAM, ELN, ELSPBP1, EMID1, EMILIN1, EMILIN2, EMILIN3, EPYC, ESM1, EYS, FBLN1, FBLN2, FBLN5, FBLN7, FBN1, FBN2, FBN3, FGA, FGB, FGG, FGL1, FGL2, FMOD, FN1, FNDC1, FNDC7, FNDC8, FRAS1, GAS6, GLDN, HAPLN1, HAPLN2, HAPLN3, HAPLN4, HMCN1, HMCN2, HSPG2, IBSP, IGFALS, IGFBP1, IGFBP2, IGFBP3, IGFBP4, IGFBP5, IGFBP6, IGFBP7, IGFBPL1, IGSF10, IMPG1, IMPG2, INTS14, INTS6L, KCP, KERA, LAMA1, LAMA2, LAMA3, LAMA4, LAMA5, LAMB1, LAMB2, LAMB3, LAMB4, LAMC1, LAMC2, LAMC3, LGI1, LGI2, LGI3, LGI4, LRG1, LTBP1, LTBP2, LTBP3, LTBP4, LUM, MATN1, MATN2, MATN3, MATN4, MEPE, MFAP1, MFAP2, MFAP3, MFAP4, MFAP5, MFGE8, MGP, MMRN1, MMRN2, MXRA5, NCAN, NDNF, NELL1, NELL2, NID1, NID2, NPNT, NTN1, NTN3, NTN4, NTN5, NTNG1, NTNG2, NYX, OGN, OIT3, OMD, OPTC, OTOG, OTOL1, PAPLN, PCOLCE, PCOLCE2, PODN, PODNL1, POMZP3, POSTN, PRELP, PRG2, PRG3, PRG4, PXDN, PXDNL, RELN, RSPO1, RSPO2, RSPO3, RSPO4, SBSPON, SLIT1, SLIT2, SLIT3, SMOC1, SMOC2, SNED1, SPARC, SPARCL1, SPOCK1, SPOCK2, SPOCK3, SPON1, SPON2, SPP1, SRGN, SRPX, SRPX2, SVEP1, TECTA, TECTB, TGFBI, THBS1, THBS2, THBS3, THBS4, THSD4, TINAG, TINAGL1, TNC, TNFAIP6, TNN, TNR, TNXB, TSKU, TSPEAR, USH2A, VCAN, VIT, VTN, VWA1, VWA2, VWA3A, VWA3B, VWA5A, VWA5B1, VWA5B2, VWA7, VWCE, VWDE, VWF, ZP1, ZP2, ZP3, ZP4, ZPLD1
Column: 13048_2024_1377_MOESM10_ESM.xlsx-Sheet1-ECM-related_genes

Genes (238): A2M, A2ML1, ADAM10, ADAM11, ADAM12, ADAM15, ADAM17, ADAM18, ADAM19, ADAM2, ADAM20, ADAM21, ADAM22, ADAM23, ADAM28, ADAM29, ADAM30, ADAM32, ADAM33, ADAM7, ADAM8, ADAM9, ADAMDEC1, ADAMTS1, ADAMTS10, ADAMTS12, ADAMTS13, ADAMTS14, ADAMTS15, ADAMTS16, ADAMTS17, ADAMTS18, ADAMTS19, ADAMTS2, ADAMTS20, ADAMTS3, ADAMTS4, ADAMTS5, ADAMTS6, ADAMTS7, ADAMTS8, ADAMTS9, ADAMTSL1, ADAMTSL2, ADAMTSL3, ADAMTSL4, ADAMTSL5, AGT, AMBP, ASTL, BMP1, C17orf58, CD109, CELA1, CELA2A, CELA2B, CELA3A, CELA3B, CPAMD8, CPN2, CST1, CST11, CST2, CST3, CST4, CST5, CST6, CST7, CST8, CST9, CST9L, CSTA, CSTB, CSTL1, CTSA, CTSB, CTSC, CTSD, CTSE, CTSF, CTSG, CTSH, CTSK, CTSL, CTSO, CTSS, CTSV, CTSW, CTSZ, EGLN1, EGLN2, EGLN3, ELANE, F10, F12, F13A1, F13B, F2, F7, F9, FAM20A, FAM20B, FAM20C, HABP2, HMSD, HPSE, HPSE2, HRG, HTRA1, HTRA3, HTRA4, HYAL1, HYAL2, HYAL3, HYAL4, ITIH1, ITIH2, ITIH3, ITIH4, ITIH5, ITIH6, KAZALD1, KNG1, KY, LOX, LOXL1, LOXL2, LOXL3, LOXL4, LPA, MASP1, MASP2, MEP1A, MEP1B, MMP1, MMP10, MMP11, MMP12, MMP13, MMP14, MMP15, MMP16, MMP17, MMP19, MMP2, MMP20, MMP21, MMP23B, MMP24, MMP25, MMP26, MMP27, MMP28, MMP3, MMP7, MMP8, MMP9, NGLY1, OGFOD1, OGFOD2, P3H1, P3H2, P3H3, P4HA1, P4HA2, P4HA3, P4HTM, PAMR1, PAPPA, PAPPA2, PCSK5, PCSK6, PI3, PLAT, PLAU, PLG, PLOD1, PLOD2, PLOD3, PRSS1, PRSS12, PRSS2, PRSS3, PZP, SERPINA1, SERPINA10, SERPINA11, SERPINA12, SERPINA2, SERPINA3, SERPINA4, SERPINA5, SERPINA6, SERPINA7, SERPINA9, SERPINB1, SERPINB10, SERPINB11, SERPINB12, SERPINB13, SERPINB2, SERPINB3, SERPINB4, SERPINB5, SERPINB6, SERPINB7, SERPINB8, SERPINB9, SERPINC1, SERPIND1, SERPINE1, SERPINE2, SERPINE3, SERPINF1, SERPINF2, SERPING1, SERPINH1, SERPINI1, SERPINI2, SLPI, SPAM1, ST14, SULF1, SULF2, TGM1, TGM2, TGM3, TGM4, TGM5, TGM6, TGM7, TIMP1, TIMP2, TIMP3, TIMP4, TLL1, TLL2, TMPRSS15
Column: 13048_2024_1377_MOESM10_ESM.xlsx-Sheet1-Degradation_of_ECM

Paper: PMC10885438
